Paper: PMC12673096
Source: Rummagene, which extracts columns of genes from supplementary tables. Genes are given as human symbols even where the study used another organism, and not in the table's order.

Column: 41467_2025_66831_MOESM4_ESM.xlsx-Fig_4A-Unnamed_0
Genes (12): ALDOA ENO1 G6PD HK1 HK2 LDHA LDHB MCL1 PFKP PGK1 PKM SLC2A1
